Gene lists read by software from the paper's tables and supplementary files (Rummagene). Names were converted to human gene symbols, whatever the organism studied; row order is not kept.

Genes (14): BAG3, TXNRD2, DSG2, ILK, DSC2, FXN, SOD2, PKP2, SDHA, TNNI3, FLNC, EMD, TNNT2, TTN
Column: v1.xml-Table_1-Protein_Location

Genes (7): DMD, TMEM43, MYH7, LMNA, FLNC, TTN, DSP
Column: v1.xml-Table_3-Gene

Paper: PMC13799969
